Paper: PMC8421252
Gene lists read by software from the paper's tables and supplementary files (Rummagene). Names were converted to human gene symbols, whatever the organism studied; row order is not kept.

Column: jir-14-4399.nxml--Variable
Caption: IL-10 levels were prognostic factors for END, and the findings remained stable after adjustment (**Table 2**)  Logistic Regression Analyses for Inflammatory Factors Associated with ENDIL-223IL-4IL-6IL-10TNFINF
Genes (6): CBLIF IL10 IL4 IL2 IL6 TNF
